Source: Rummagene, which extracts columns of genes from supplementary tables. Genes are given as human symbols even where the study used another organism, and not in the table's order.

Genes (2486): LAMA4, LTBP3, ZFHX2, ARHGAP8, CLSTN3, PCSK6, MIOX, ATP6V0A1, PLEKHM2, C1QTNF1, FMO4, MYH11, PHLDB1, FAM181A, PCDHGB5, RNF207, DAP, TMEM79, NHLH1, PHLDA3, RFX4, ILDR1, LRRC75B, IL36G, COL9A2, PTPN18, STX1A, PCOLCE, ALLC, AGT, GHR, SDSL, GM2A, JSRP1, OAF, SLC9A3, ALDH3B1, DAZL, TCF7L2, DUSP8, DTX3, SPIN2A, NELL1, SCLY, ATXN7L1, SHISA2, GNAS, TMEM35A, STRA8, SDC2, DIO3, SEMA4G, WFDC1, TBC1D8, LRRN1, GUCY1A1, ELFN1, VWCE, SCD5, TPCN1, CAGE1, ARHGAP33, USHBP1, LST1, HSPB6, OXT, FOXA3, REG3G, SOWAHB, GNE, AFMID, SOX8, FBN2, SLC38A5, MEIS3, PGF, P2RX7, KLK1, TBC1D2, EGR1, LTB4R2, HDC, PRRG4, METTL24, GPR156, NKD2, SULT6B1, MAFB, CCDC38, DCN, CD180, GSTA2, IFIT2, WIF1, BASP1, FRZB, SEC14L5, CLIP3, DNM3, HOMER3, DNAAF11, RAC2, KCTD11, PDRG1, WFIKKN2, VDR, HOXC6, DCT, STAT1, LTBP4, SCRN1, SPINT1, SLC41A3, TRIM35, UBE2L6, ACKR5, MYOM3, NFAM1, TULP1, RTN4RL1, MEST, IGF1, HFE, LRRC25, UCMA, DCAF12L1, ARL5C, BDH2, RNASE1, OLFML2B, DNAJC12, MYBPHL, ITLN1, INHBB, UBASH3A, COL27A1, RNF152, RPS6KA2, CDKN1B, CD52, OLFM1, WDR72, EYA2, RTL4, RAP2A, TMC8, GSTM2, DIRAS2, STEAP1, MPPE1, THSD1, JMJD8, TBC1D16, DGKA, ACSM3, LRRC17, CPT1B, SYNPO, PHETA2, GSN, PCDHGA2, CNRIP1, VOPP1, ERGIC3, SLC6A9, VSNL1, GSTA4, CREB5, SYT2, TRABD2B, MLXIPL, CCL2, LIMCH1, MYCBPAP, PCSK5, RAB40B, RASD1, PARP3, MDFIC, ARAP2, GPR20, PRKCG, SPSB4, IGF2, IRAG2, GLP1R, KIAA1217, GPX3, ST6GAL1, PPP2R2C, WNT5A, RAB39B, ABCG4, PRKG2, PACRG, HLF, NDRG2, KCNF1, MAB21L3, GREB1, NSG1, SMIM5, RASGEF1B, CIMAP3, SMARCD3, ECE1, CBLN4, ACTC1, ADAMTS17, RIN3, PITPNM2, FETUB, RNF144A, SLC4A3, SLC66A2, S100A11, CREB3, COL11A1, DUSP26, GEM, PCDHGB7, PTPN5, MMEL1, ADAM8, CAMTA2, S100B, FAM78A, ACSL4, PCDHGA12, AQP5, WDR35, IL10RA, RGCC, DCAF12L2, GRAMD1B, ELOVL1, DNAAF4, TGFBI, BGN, CD200, INSYN2A, CHST14, CLIC6, RBM20, CNGA3, COL6A6, MMP2, GRB14, FSTL4, ZFHX3, H3C7, THNSL2, SAMD12, SLC25A18, ARAP3, PPT1, ADH7, NPHS2, THBS2, NOTCH4, HYDIN, KCNK6, ARHGEF40, SPRR2D, NCOA7, FLRT2, CPQ, OLFML3, TNFRSF12A, IFI35, PAX8, CYP26B1, DOK7, CPED1, CLEC7A, ITPRIP, PROS1, CELSR1, SLC6A8, FSHR, RNF222, CACNB4, REEP2, KCNE5, LBX2, PRSS12, KCP, VPS37D, CAV2, CCRL2, FABP3, CPD, LRRN3, SAMD9L, ANG, CDH19, PAPPA, TRO, RASGRP1, RTN1, PTPN14, PPP1R36, TRIM55, ZMIZ1, GBP3, PMCH, MAMSTR, HOXA5, CD84, MAN2B2, C1S, FMO5, ALAS2, GPR137C, KLHDC7A, ICOSLG, MAGI2, KCNQ5, ANK1, MXD1, ST3GAL6, MAST1, H3C8, PIEZO1, ZAP70, S100A10, ZBTB4, SOBP, CFAP52, DYNC1I1, PPP1R3C, TSHR, TNS3, ANXA5, RPS6KA4, CRYGB, PTN, MAGEE2, VSIG10, CLIP2, KCNG4, ESYT1, RAB15, LIF, FBXW9, FCGRT, AFM, TSHZ2, STEAP2, HYAL1, CCDC89, HOXC5, ADAMTS19, PTGIS, LRATD2, MRAP2, ADAMTS9, SVIL, SLC16A5, CEBPA, ITPKA, GRK3, RCN3, CORIN, PTCHD3, SYTL1, HDAC10, ENTREP1, HSD17B3, TRADD, ATP8A2, CCNB3, CYBA, IRX3, TXNDC2, PARVB, USP13, DMRTC1B, COL14A1, HOXD13, STON1, SYNDIG1, GAS7, MAGED2, PPM1E, TRIM62, SERPINB9, KCNQ3, GULP1, WNK4, SYNM, TMIE, PIEZO2, TMEM202, SULF1, DUSP23, ARHGEF16, PCDH9, FOXI1, EHD2, NR2E3, KCNIP1, COL4A5, ST3GAL4, CTNNA2, P2RY6, PPP1R9A, P3H4, FOXJ1, TGFB2, LRRC39, TIMP1, TCF21, H4C2, OPLAH, NHS, RIN1, CPE, ARHGEF4, IGSF1, KCTD7, NFE2, ANKRD35, BCAM, EPHX1, TNFRSF11B, THRB, P2RX4, OLFML1, GJA1, IQCK, SGCE, LDHA, AK3, MAP1A, NTN3, FAM181B, RAI2, MPP3, KLHL30, GPR75, TCIRG1, TRIM10, ROBO2, ENPP5, CRIP3, ADAMTS16, C1QTNF6, MAOB, ASPA, DDIT4L, PTPRD, PCP4L1, RASGRF2, SCARA3, ROPN1L, SORBS2, ANKRD23, RASL11B, ABLIM3, LRRC43, LRFN3, CCDC68, GFRA1, SLC29A3, TCEAL1, TRIM43, MSH5, NFIB, OBSL1, PLEK2, GPRIN1, FGD5, C1QL2, HPGD, S100A4, PLPP3, GDPD5, NR4A1, TPM4, FOXA1, ITPRIPL2, IGLON5, SLC16A3, CYBB, VSIG1, DCHS1, SDCBP2, LRRC27, TNFRSF18, DCBLD1, LRRC58, LMNA, CMPK2, TUBB2A, IRAK4, RND2, EVC, RNF181, NOSTRIN, GAA, CUEDC1, TUBB2B, SBSN, MANSC4, KCTD14, TEAD2, PCDHGA3, SERPINA5, LIPG, RGN, DTX4, CLIC1, WNT5B, CITED4, LCA5L, PADI2, TMEM121B, RPS27, OPRL1, HMGN3, MAGEL2, SHISA6, KRT8, ADRB2, ME1, CDSN, SMPDL3B, CLXN, SH3BP2, RNASEL, PLIN1, SAMD5, DMRTA1, CARD9, GBP2, IMPA1, DUOX1, MAFF, TESC, SEL1L3, SLC50A1, THRA, HR, RHOJ, PARP8, RGS10, NSMF, RHBDL1, FERMT1, ASB13, CDC14A, CLEC2D, CTNNA3, MANSC1, NLRP5, TNFAIP3, ULBP1, GPRASP2, CDH5, METTL21C, TMSB4X, TTLL10, SSC5D, CAPN2, COLEC12, SST, H4C4, ALOX15, SLC2A5, SH2D7, SPHK1, PCDHGC4, CTSO, NEB, ADCY7, RASL11A, BFSP1, AGMAT, PLA2G5, GUCA2B, HPGDS, MET, SCT, DENND2B, KRT15, FUCA1, PLA2R1, ATP2B3, CTSW, NOBOX, CYP7B1, JAKMIP2, TBC1D8B, NYNRIN, SALL2, PIWIL1, CCL7, UNC93B1, CPA1, KCNMB4, CNMD, MAGEE1, CLU, HMOX1, PARM1, SRGN, TLCD2, MOB3B, ROR1, C3AR1, STING1, PTPRM, NT5C3B, CHIT1, SLC22A17, PRR15L, SOAT2, NEURL2, ACAA2, TFPI2, TSTD1, ATP10D, DEFA6, MYH6, SYBU, H4C8, EPN3, RGS14, LHCGR, RORC, MERTK, ITIH2, SH2D5, LSP1, ERFE, TRPM5, MYL9, IRX5, IGLL1, AK7, NANOS2, MAPKAPK3, BMP5, TBXA2R, ARHGAP31, SLC4A4, FBLN2, GINM1, TPD52L1, TMEM176A, SEMA6C, MYLK3, IKBKE, ZAR1, FES, NECAP2, ANKRD63, ARTN, EMILIN3, MPEG1, KBTBD12, PCDHGA4, HOXB9, TBX15, MSR1, RFLNB, DAPK2, TRIL, CTRL, MGST2, ZBTB7C, CBR3, HOXC13, POU6F1, CTSE, PLAU, TMC1, SCARF2, SGSH, IQGAP2, REEP5, FCER1G, MAMLD1, AASS, EOMES, CTSL, SP9, PLXNC1, RBP1, ZC2HC1C, MATN1, HNMT, PLPP6, IFNLR1, AADAT, HSD3B1, LGALS4, CLEC12A, SLC44A2, TFEC, TSPAN12, FBXO17, CASKIN1, BANF2, BCHE, GNMT, IGFBP4, EVA1C, JPH1, COL6A2, ADH1A, FOXA2, LAMB2, SRGAP1, TUBB4A, CD248, MCAM, GABRA1, CITED1, UPK1B, S1PR1, RAX, THSD7B, FEZ1, CUL9, SAPCD1, ASB2, NXPE4, PET117, TGFB1I1, KCNJ13, RRH, IQCH, PPP1R1A, RAP1GAP, TNNI1, CPT1C, PNMA1, H2BC11, HOXC9, FAIM2, PCDHGA5, ERICH6, SHISA9, FAM234A, COL3A1, AMBP, DMPK, LCP2, C5AR1, LDB2, ST14, MYOF, VIM, SHBG, VSTM4, BMP1, PLPP7, AHSG, ASIC2, ARSB, RGS7, SERTM1, RAMP2, GSG1L, KCNJ4, CYP17A1, H4C6, HSD17B2, RAB31, TRIP6, MYH7, CD300A, SLC34A3, TMEM178A, TMEM220, AEBP1, HS3ST3A1, H2AC20, HOXD12, ECM1, GHRL, ITM2A, MANBA, WNT6, TMC6, ACYP2, GNA15, ANKRD34A, CYP2S1, HOXD9, NMUR2, MYLK, FRMD4B, HMGCLL1, NCAM1, CFAP43, CNTNAP1, PROCR, AGPAT4, SLC6A14, PTPRO, H1-2, TNFAIP6, LRATD1, NRGN, H2AC25, MR1, NUAK2, SPRED3, KCNA7, CTHRC1, ARHGEF37, ANGPTL4, TTC39A, SLC7A3, BAK1, DDAH1, ZIC2, UPK1A, ASS1, PPARG, CD63, OPHN1, ABRACL, SCARA5, ADCYAP1R1, AMIGO1, GRIP2, UCP2, GPHA2, BMPER, TRPV6, OSBPL5, PRRX1, RERG, TRIM50, KRT36, EFNA5, CALD1, NRIP2, HSPA1L, ZIC1, B3GALNT1, FLVCR2, FBXO32, DHDH, H2BC9, EPS8, SLC1A6, SLC16A7, APOC3, TSPAN15, ANGPTL2, WIPF3, EMX1, CER1, TM4SF5, ELMO3, CCND1, LY6H, BNC2, GPC4, PLXDC1, TMEM108, ST3GAL5, NAAA, COL1A1, ANK2, HMGCS2, PGAM2, IL15, TBC1D9, PTGES, PHGDH, PBXIP1, IDNK, CALCRL, CTSK, OPRK1, MYO18A, PARVA, TMEM215, COL18A1, ARL8A, TNFSF4, FBN1, KIF1A, TICAM1, SNCA, DEFB130A, CHST11, SLC12A8, KCND3, ADH4, CHRM4, FEM1A, NEUROD1, GREM2, CDC50B, PRPS2, GIPC3, FADS6, KRT73, PLEC, FABP7, EPDR1, PLEKHG6, TNNC1, CNKSR1, DUSP3, NPR1, BTG2, CHPF2, NAGLU, DCDC2, MGAT5B, GALC, ARMCX6, LTBP1, HEYL, ATP6V1G2, LRRC38, RGL3, GUCA1A, TRPS1, TMEM204, FNDC3B, LY6D, ART3, ALS2CL, B2M, ABTB2, CMTM3, NPAS3, TRIM21, ATP8B4, RTKN, OSBPL7, C1QTNF12, CAV1, GPC1, CHGB, CLEC12B, ITGA6, MPP2, FSTL1, ST8SIA2, ST3GAL1, MLKL, CHST15, CMA1, ABHD5, ECSCR, CTNNAL1, SPATS2L, PAK3, LXN, LHX8, TMEM150C, GPR37, ELK3, AMH, FADS3, SEMA6B, RAPGEF3, SULT1A1, TMEM200B, TRIM67, ZFHX4, IFNGR2, ASIC1, MBNL2, BPIFB4, CCDC17, PRKD2, CCDC102A, TTYH1, ST8SIA1, LOXL3, MAPK12, ACE2, EGR2, ARC, PRKAR1B, LBH, CERS3, ADAMTS8, GAL3ST4, NTNG1, JUNB, DPP4, SPARC, TMEM171, MYH8, GABRA4, HUNK, TGM3, SCNN1A, GATA4, NCF1, CSHL1, PDIA2, ARHGEF33, MPZL2, ALX1, DSC2, CD86, PDE1A, ITGA4, AQP9, APOC4, MRAS, ARHGEF17, ITPR2, ZNF423, SAMD14, MASP1, PTAFR, GATA6, CAMK2D, SLC25A53, PDZD7, RAB3B, LRRC3, MDK, NXNL2, BMPR1B, CCK, TBX2, SMPDL3A, OTULINL, PRSS35, ASCL2, CP, KCNIP3, HSBP1L1, TIMP3, DNASE1L1, C1QB, SLCO3A1, SLC51A, H2BC21, H4C11, H4C12, MFAP5, DHRS3, QPCT, TENT5A, SUSD3, PNMA8A, SLC45A3, FAH, RET, MYH14, LGALS3BP, VPREB1, EFEMP1, VPREB3, MST1R, GFRA3, DNAJC28, TLX2, PSMB9, ABHD4, MEIG1, WWTR1, PNLIPRP1, SRRM4, WDR5B, TMEM25, FABP2, SAMD4A, ADAM12, LRRC73, CTXN3, HOXD4, INSM1, CD80, TCEAL3, CAVIN3, EID1, KCNE1, FAM114A1, ESR1, PCP2, SLC6A4, CST11, INKA2, ZHX3, PGLYRP1, NID1, B4GALNT1, PF4, ITGB8, TXK, SELENBP1, FGF18, ECH1, INKA1, CRLF1, NEURL3, TGFBR2, CELF5, LMX1B, SORBS3, SPEG, FOLR2, HSH2D, KRT20, SUSD2, NOTCH3, KCTD8, TOX2, DYSF, DAGLA, FRRS1, SCN4B, SCN1B, GLDN, PZP, FHL2, CCDC8, CLTB, LPAR6, PCDHGB4, KISS1R, POSTN, GYPA, ACAP1, SPSB1, JPH2, IL27RA, SEMA3C, ANXA9, PCDHGA10, CCN4, NECTIN1, CCDC80, GAP43, TLR5, APOA1, RAB19, CKAP4, PTP4A3, ARHGDIG, CSF1R, TLR3, IL3RA, IL20RB, TIFA, EFS, CACNA1A, RASSF6, FKBP7, FYN, P4HA3, SYT13, H2BC15, TCN2, MAP3K6, SYDE1, HDX, NRN1, HAP1, THBS1, FBP1, ANXA1, NEU1, SLC4A2, ARHGAP9, COL4A2, GSAP, CCN1, RGS1, ADORA1, B4GALT3, FIGNL2, CRTC3, CSPG4, DNAJC22, NHLH2, LHFPL1, AIF1, PKNOX2, BHLHE40, RGS3, SH3YL1, CD83, FKBP14, RASL10B, RAPSN, RSPO1, TET3, ANO4, TRAM1L1, PCDHGC5, LCN12, ADGRL3, FLRT1, TMEM98, TRPV5, CCDC81, PEG10, OSBP2, C1QTNF4, LGALS2, TSPAN7, AMHR2, ADGRG1, VCAN, LSR, SLC4A8, GXYLT2, CTSF, GNG13, RLN1, DLK1, S1PR3, ALCAM, RAB3D, NRP1, CD36, FRRS1L, CAMK1G, MSI1, BATF3, HCK, IGDCC4, PLEKHA4, RNF128, VASN, PGAP3, FOXQ1, TSPAN18, MFHAS1, AHNAK, DSCAML1, RYR1, CDH11, SLC24A3, RASA3, FAM171A2, EMX2, TMEM174, TMC4, DHH, PRKCB, PTGER3, TREM2, ATOH8, EFHD1, MYL2, SEMA5B, OVGP1, SPOCK2, SRC, ATP2A3, CPLX2, TEKT2, SOX9, MGARP, TCAF1, TNFSF13, TRAF3IP2, ELF4, ARHGDIB, GPR85, RASL12, GRB7, WNT3, C1QC, BCAN, TEK, FGF11, ETNK2, DRC2, RHOU, SOX3, GPR162, OLFML2A, RUNX1, FRAS1, NECTIN4, NPFF, OBP2A, CHP2, GJB2, GREB1L, PLEKHH3, LIN7B, FRMPD1, ALDH1A3, MLPH, FBXO41, CELA1, MYO1F, RNF43, PDE10A, CYB561D1, TMPRSS5, RTL5, PNLIPRP2, SNAI2, EGR4, CERS4, NALF1, PACC1, REEP3, FOXO6, TOMM20L, PTPN13, CCDC63, EPHA7, ZXDA, MAFK, FUCA2, COL6A1, HEPH, UPB1, SEMA6A, RGP1, GUCY1B1, GASK1A, IRS1, ANXA2, SGCB, ACTA2, UNC13D, HS6ST2, LILRB4, PRRX2, CADPS2, HACD1, PARP4, ISLR, WNK2, SPIC, STEAP3, KCNK2, ZFP36L1, GRIA3, MYOG, TRIM2, IGSF23, GAS6, COL4A1, SOCS3, STIM1, IRF2BPL, RILP, KRT19, ADCY2, SPAG4, ANXA3, CADPS, SLIT1, PDE11A, ALDH1L1, GALNT10, GRAMD1C, RTN4R, TRIO, GFOD1, COL12A1, KCNA6, SEMA3G, ESPN, GNG2, LAT2, TRIM66, SPATS1, GPR155, KIF6, KLHDC8B, PLCD4, RAB32, CXCL2, PLPP1, SLC51B, SLC9B2, SLC9A2, IL1B, N4BP2L1, TIMP2, CD99L2, CYP11A1, RBM24, SH3BP5, IFNAR2, PLK2, CREB3L1, PLXNB2, ISG15, LHX9, INHA, FGFBP3, SYTL4, TYRO3, HSD17B13, CDC42BPG, TLCD3B, MGAT3, TSC22D1, CHD3, IL1R1, EVI2A, PNMT, GUCY1A2, AFAP1L2, RASSF9, FFAR4, SLC22A23, CD46, RGL1, IRF2, CISH, KDM6B, FAM187B, SPEF1, MATN2, SERPINA6, SYT7, MEF2C, LETMD1, YPEL4, PPP1R17, VWA1, STAP1, EDN2, SSTR3, MID1IP1, SNTB1, SERPING1, CBX4, SEMA5A, GPX7, MUC13, GRIA4, CTIF, TNXB, GUSB, SLC8B1, AFP, TRIM14, KCNMA1, GPM6B, FAM131C, GSTA3, ZFP57, WNT11, VAMP8, PTPRR, CACNA2D2, GNB3, GCNT4, TACC1, PPP1R3D, H2BW2, TTLL9, CRHR2, FOXL2, KDR, STRIP2, BAG2, HS3ST3B1, STPG2, EMP3, EEF1A2, GMPR, CHST1, STK32A, RAET1E, NBL1, MMP14, GCNT1, AGBL2, RAB20, ACOX3, MBNL3, MDP1, ANGPTL1, JDP2, LY6G6D, LRRC8B, SRD5A2, BMP2, ANO10, PRSS56, ITGA5, IBSP, TMED6, ASPHD1, TCERG1L, MPP4, LTBR, TLE2, MSI2, S100A8, CYTH4, LMTK3, H2BC3, SOX11, CDK15, KCNC3, HAAO, MAPRE3, LOXL1, LPP, CNTN4, DTX1, MICAL2, GSDMD, HEBP2, SP5, SLC25A24, QSOX1, NAB2, RSPO4, DCLK1, FAM13A, NR0B2, LRP2, PGRMC1, SMARCA1, GALNT9, NEFL, RCOR3, EYA1, SMO, CCNG1, MEIS1, CCR1, TMEM50B, KCNK3, GPX8, PITX2, NTF3, ERBB4, ITPKB, FAAH, S100A3, ILDR2, CYP27A1, DNAH1, PMAIP1, AP1G2, INSC, LPCAT2, MFAP2, MME, DTNA, ERCC5, MAGEB18, ABLIM1, EMCN, DDR1, PTGS1, ZYX, NFKB2, MMP28, ATXN1, H2BC14, FYB1, RHBDL2, ITGA8, PHYHD1, GABRB1, RIPOR3, SLCO2B1, PLD5, RMDN2, CEND1, YDJC, PRRG1, SBSPON, CD14, HS6ST1, ADHFE1, MSRB3, PTPRC, PYROXD2, APP, FDXR, CDKN1C, HS3ST4, ADIPOQ, NFIL3, PLGRKT, CYTIP, POGLUT3, RARB, ANXA4, LAPTM4B, PARP10, ADCY5, RAMP1, TFF3, CCND2, CASP1, EPPIN, TMEM52, PDE1B, EML1, TSPAN6, ELOVL2, TNNC2, ARHGAP24, KY, MMD2, SLC26A11, SLC7A4, PRKAA2, LAIR1, TOX, TAGLN, SPINK4, ARX, APOLD1, NTF4, TMEM141, RGS2, PSRC1, SPN, GABRD, PRRT3, PKP3, GPR27, SLC2A13, P2RY1, ADGRB2, FBXO4, ARMCX3, SMTNL1, TMPRSS13, IGSF9, TMEM179, TEF, ALB, ZEB2, PTK2B, MICAL1, COL2A1, SLC25A45, CGREF1, TSPAN32, FGF13, PPM1K, RNF144B, KIF3C, EDNRB, LITAF, ADGRF5, TCAF2, RIN2, LHX2, PAQR7, DPYSL4, DHRS11, SSH3, CCDC42, MCRIP2, ANGPT2, ST8SIA6, TMC3, PLXDC2, ANTXR2, PNCK, CD74, RHOBTB1, MAFA, F3, SYCP1, KLHL29, NNAT, B3GNT5, BFSP2, PDGFRA, GGT5, TMTC2, UPK3B, AGTR2, ATG9B, CCL4, CPLX4, RETREG1, CDA, KRT79, MACROH2A2, CD82, BEX2, LARS2, FOXS1, EPYC, CX3CR1, KHK, GABBR1, POLD4, HMGA2, RAB42, CPA2, APH1B, BCL2, PLEK, CAMKK2, TLE6, GRAP2, DECR1, ENTPD1, DMRTB1, FOXC1, ALPK1, IDH1, METRNL, FKBP9, HCRTR1, MS4A10, BIN1, CLDN6, CLDN11, SALL3, SIX2, SLC52A3, NKAIN2, KLF15, PDE2A, TGFB3, HOXB7, GNAL, TMEM198, RILPL2, LGI3, MDGA1, FXYD1, LONRF3, TMEM184A, DLX6, TSPYL2, SH3RF3, TFF2, TRPM4, GSTM1, CACNA1B, PXT1, SHISA3, ADGRG2, HCLS1, RASD2, ARHGEF6, KAZALD1, ZDHHC2, ZDHHC14, NR4A2, SCRT2, TBC1D9B, GADD45G, ACOT6, EVA1A, CELF2, TPM2, ADAMTS1, NGEF, SCN3B, CRYL1, LGR5, SNX31, BTG3, GPR65, POU6F2, HSPA12A, EPHB6, TRPC3, WNT4, SMAD9, C1QTNF7, SLC7A2, VILL, PXDC1, PTPRF, AKAP5, ARHGAP20, PTGS2, VSTM5, F13A1, NHSL2, VAT1, SCN2B, ELOVL3, SPATA2L, CAVIN2, TGFBR3, ATP1B2, CLSTN2, TMEM176B, SMOC2, NEDD9, PLAC1, TSTD3P, PNLIP, BCAT2, SCUBE1, GPR34, EFHB, DOCK4, JUN, GALNT18, FNDC5, SCIN, CASP8, ACVRL1, ATP6V0E1, ZFP36, MBD3L1, EDA2R, PAPSS2, CRYAB, WIPI1, MLANA, EDN1, BOC, SOX10, KCNH1, XKR5, KLHL10, UBXN10, TRANK1, CHRD, HACD4, PTGR3, SERPINF1, FREM3, PARD6G, TNNI3, BSN, ARMCX1, CDC42SE1, CPM, TULP2, SLC5A1, HESX1, HDHD3, GPRIN3, HAPLN1, MXRA7, VAV1, REEP1, MAP1B, ABAT, SSC4D, DPP10, CTRB1, AARD, NAV2, TAFA5, ABCA3, RRAGD, DNAAF19, SORD, SH3TC2, ENTREP2, TMEM132C, KDELR3, SLC44A3, PPP1R16B, CNBD2, PATL2, XKR4, ISX, AFF2, OTX2, ANXA13, PADI6, NENF, MEF2A, FST, LY6S, MICALL2, STC2, TMEM278, STAT6, RHOD, RBMS3, FOSB, CNGA1, COL22A1, KLF4, SLITRK1, NIPAL1, BLOC1S3, CYGB, SSPN, MALL, TULP3, BSCL2, PITPNM1, UBE2QL1, AFAP1L1, TAP1, FAM229A, MAML3, HOXD10, SARDH, TMEM38A, CFH, HIC1, FMN1, SLC25A21, PTGR1, TRIM47, SCRN2, NUDT18, CNP, COL26A1, BBS1, RGS18, SPACA6, FZD9, SLC27A6, SPIN4, DOCK2, MDFI, PCDHGB6, ROBO4, P2RY2, FCGR1A, CPNE2, NPPC, TMEM144, CFI, COL16A1, PLIN3, TENM4, GASK1B, PITPNM3, SPTBN4, PLCE1, DUSP15, AMOTL2, L3HYPDH, SH2B2, CRIM1, CFLAR, CYYR1, IL4R, TUSC1, CPZ, COBL, NPY, HS3ST6, KLK10, CCDC85B, GPRC5C, PXDN, EMP2, UPP1, LPL, ELL3, BOK, HRC, CSGALNACT1, AQP12A, SFRP4, INSL6, PRMT2, MYO1A, NDN, NALF2, PNMA8B, GAB3, ADGRE1, PLEKHD1, CXADR, MEP1B, GDPD2, SLC13A2, PDCL2, CD48, VAMP5, MIDN, ADAMTS2, ANTXR1, TECPR1, TAC1, SLC8A2, SEMA3A, SACK1F, S100A1, ABCA4, NPBWR1, GNG7, KLHL23, HAO2, MYZAP, HTRA1, ATF3, TSPAN1, NAT14, TIAM1, RASGEF1C, RAB13, KCNG1, FAM199X, IGFBP5, GNB5, FOS, CCDC125, SNX33, RBMX, ENTPD5, FAABTP, RARRES1, SEMA4A, FKBP10, NRBP2, CD44, PERP, DEFA4, CST9, NIPAL4, PIK3R1, NLRX1, FAM149A, HHAT, SLC26A7, CGNL1, EMP1, RPH3AL, CTSS, ACSBG1, MCUR1, CDC14B, CLEC6A, ITGB2, LAYN, IKZF1, NDUFS5, KRT5, ASAH2, PRNP, APOA4, GAMT, RND3, PCDH18, DOC2B, CCL17, WNT8A, GRIN2C, MAMDC4, FHIP2B, SPMIP9, TMEM205, PODN, TLCD4, CXCL16, STAMBP, RGS9BP, STMN3, TNNI2, NEGR1, ALDH1B1, CYP1A1, SEMA4F, MRC1, SENP7, WFDC3, CASP14, CD151, NREP, DACT3, ANO1, USP27X, TMEM86A, AXL, KLF9, PLAAT3, FABP1, DOCK10, CXXC4, MT3, SOX6, NT5C, CCBE1, PWWP2B, ORMDL3, OCIAD2, CCL3, BRSK2, CTSH, NYAP1, PDGFRL, MCF2, RASGRP3, FAT4, THBS3, ID2, S100A9, TINAGL1, TRIM56, KLHL26, FGFRL1, RBL2, SH3RF2, MAF, DNAJB13, TENT5C, MGST1, CDH15, HSPB1, FAM124A, PLSCR3, SCRG1, HCN3, SLC2A9, SEMA3B, PM20D1, NME5, GRB10, AGTR1, GDNF, RNASE4, ODAD1, SORCS2, PPP1R3G, NRG1, PCDHGC3, F2RL2, HOXC4, B3GNT8, SSTR2, ORAI2, GDPD3, HHIPL1, ELN, FBLN5, MFAP4, CLEC4G, KCNAB3, CCN2, TMEM130, SERINC1, LRRC36, PLOD2, RAPGEF4, CLCA1, PODXL, GMNC, MYBPC3, HPCAL1, PLAT, LPIN1, HOXC8, FAM184B, GRAMD4, CAPN6, SAT2, B3GAT1, TUBB6, PLCH2, TENT5D, SOX18, NFIA, TMC7, CACNA1H, ZHX2, LMO1, PHC3, FGF8, ITGA11, RBP4, G0S2, GNG3, ANO3, CDHR1, BACE2, SCP2D1, PRKRA, TCP11L1, PTGES3L, SLC66A3, ABCA12, LDB3, MOB3C, ART1, MRO, PPP1R3E, SLC15A3, RGS11, GSTT1, MMP16, TAS1R1, NOS1AP, ZBED3, THEM5, FLNC, ALDH1A1, PGAP4, ITGA9, ARHGAP23, DAB2, CAVIN1, PARP14, SLC16A2, MOXD1, CHKA, ISLR2, UNC79, SH2D4A, PHLDB2, MS4A7, CITED2, RETN, CMBL, PROX2, PAPLN, NR0B1, TBC1D4, VWA5A, FRK, TMEM14A, RHPN1, TCEAL6, ACP5, EME2, RRAD, NT5E, GPR157, STBD1, NAP1L2, IL10RB, SHANK2, BHLHE41, RBFOX1, ROBO3, SEMA3D, SP8, FAM163A, KCNQ1, IKBIP, COCH, PLD2, C1RL, H2AC6, HSPA1A, CREG2, LAG3, AKAP6, NUDT7, BATF, SLC6A13, GPR171, SEMA7A, GRIK4, ADM, HSPA12B, PTGDS, SVOP, ACCS, UST, COL23A1, EVX1, KRT10, CGN, CACNG6, PLPP2, TWIST2, CNNM1, CALHM2, TNNT2, PLA2G2F, CRMP1, LYPD6B, UNC13B, TMEM44, PCDHGA6, MBLAC2, LDHD, PLIN2, WLS, LAMA1, HSD17B1, PLXNB3, PTPN7, NRP2, NR2F1, CD81, DEF6, GPRC5B, A1BG, MGP, NPM2, WT1, RPRM, PLEKHA6, ART4, GPC6, PLK5, MYL1, DRP2, WNT9A, TNFRSF1A, PCDHGA7, EMID1, EVL, PTH1R, CASP12, PYGM, TMEM40, ASAP3, ASIC4, SLC7A1, MEGF6, PAFAH2, STAT5B, RCAN2, ACAN, TBC1D10C, CCDC142, ARSA, PIK3AP1, ID1, ZIC5, P2RX2, HEBP1, CIDEA, BLVRA, SLC48A1, MXD4, MRAP, H1-0, COL5A2, ATP4A, NAPRT, TMEM117, CST8, LTB4R, TIPE1, PDE4B, MAN2A2, MVB12B, FAS, ASTN1, GFRA2, ADGRA3, ACOT11, CXCL1, ARMCX2, LYPD6, CCDC122, PABPC4L, KCTD12, SHISA4, NPR2, SACK1H, SAA2, HS3ST1, ARMCX4, SOX5, SPATA21, TMEM221, INSYN2B, EREG, C8B, HELZ2, EGFLAM, IL13RA2, PALM2AKAP2, SLC34A2, LGALS7, PDGFC, FGF9, KANK3, MAL, EGFR, SMPX, ERAP1, DKK1, SMARCC2, JUP, GPR55, DCXR, TMEM54, SLC2A4, RAB33A, TAFA2, VNN1, SLC35F1, STAB1, MCTP2, PRR16, STRA6, DAAM2, ICAM5, GAD2, CLEC2L, KCNT1, AS3MT, PLLP, KLHL6, CAP2, LRGUK, LY96, OIT3, FOXP4, IGFBP7, FOSL2, GNG10, SQOR, NR5A1, PPP1R1B, SELENON, CD53, SERPINE2, BRDT, ANXA8, GATM, HSPB8, COL8A2, SLC37A2, CDH23, F8, DAPP1, KCND2, FUT9, STXBP6, BTK, PLXNA4, CCDC159, C1QL1, CLDN10, LAD1, TTC7A, CELA3B, MFSD2A, ALOX5, WDR86, VASH2, GLB1L3, SHPK, COL9A3, LTBP2, CC2D2A, NAGA, RGS4, CARNS1, TRIM7, CLIC5, CIB2, SGIP1, RASA4, MEGF9, VEPH1, HOGA1, PTPRZ1, TXLNB, BMP6, SLAMF9, SFRP2, CALB1, NTN4, GAREM2, CERCAM, DACH1, AFF1, COPZ2, ERBB2, MID2, PDZD2, NKAPL, SFXN3, LAPTM5, FGL1, PLA2G4A, PDE8B, HTRA3, ZFPM2, LRRC8C, RASSF10, PALMD, CCR4, ENPP2, KRT23, LRRK1, NEIL1, UCP1, TTYH3
Column: Table_8.xlsx-Sheet1-Unnamed_3
Caption: on the promoter ( Figures 3A, B , Supplementary Figures S4, S5 , and **Supplementary Tables S8, S9**)  Click here for additional data file

Paper: PMC9353715 (part 4 of 7)
